Paper: PMC6122648
Gene lists read by software from the paper's tables and supplementary files (Rummagene). Names were converted to human gene symbols, whatever the organism studied; row order is not kept.

Column: 13046_2018_Article_853.nxml--Target_gene
Caption: predicted that some potential genes are downstream genes of miR-575 including NDEL1, WEE1, CHSY3, PIWIL**4**  miRDB (August 2014 Release) predicted some of the RNAs target by miR-575NDEL1WEE1CHSY3ST7LDYNC1LI2ABCD3DAZAP1PTPRK
Genes (8): ABCD3 CHSY3 DAZAP1 DYNC1LI2 NDEL1 PTPRK ST7L WEE1
